Paper: PMC5133554
Source: Rummagene, which extracts columns of genes from supplementary tables. Genes are given as human symbols even where the study used another organism, and not in the table's order.

Column: srep38305.nxml--Abbreviation
Caption: IL-8, IL-10, IL-17, MCP-1, MIP-1alpha, MIP-1beta, RANTES, TNF-alpha, TPO, and VEGF as shown in **Table 1**  List of inflammatory factors evaluated in CSF samplesENA-78bFGFG-CSFGM-CSFIFN-gammaIL-1alphaIL-1betaIL-1raIL-2IL-4IL-5IL-6IL-8IL-10IL-17MCP-1MIP-1aMIP-1bRANTESTNF-alphaTPOVEGFSDF-1alpha
Genes (14): CCL2, CCL5, CXCL5, IFNG, IL10, IL17A, IL1RN, IL2, IL4, IL5, IL6, TNF, TPO, VEGFA
